Gene lists read by software from the paper's tables and supplementary files (Rummagene). Names were converted to human gene symbols, whatever the organism studied; row order is not kept.

Genes (7): ABTB3, ATG16L2, CDK14, ETS1, HOXA3, PROM1, ZNF385A
Column: nihms-1516805.nxml--Unnamed_2
Caption: Braak stage at a more relaxed threshold of P < 1 × 10−5 (Supplementary **Table 2**)  DMRs associated with Braak stage in the PFC—Shown are all significantly associated regions (Sidak-corrected P value < .05) that contain three or more probes, with chromosomal location (hg19), up/downstream genes, number of probes in the significant region, and Sidak-corrected P valueC11ORF21HOXA3HOXA4IFITM1 ClosestAGAP2HOXA5/HOXA-AS3CMYA5SLC44A2MAP4K1GCNT2GRM2 ClosestSTOX2SKAP1RHBDF2GRM2NBR1/TMEM106AFMNL1PTPRN2EPSTI1CTSZ ClosestS1PR4SSTR3 ClosestMCF2LFAM219ASEPT9SPNTTC22HOTAIRM1RLTRPRNF112PLCB2C15ORF53CCDC154 Closest

Genes (22): AGAP2, CMYA5, EPSTI1, FAM219A, FMNL1, GCNT2, GRM2, HOXA3, HOXA4, MAP4K1, MCF2L, PLCB2, PTPRN2, RHBDF2, RNF112, S1PR4, SEPTIN9, SKAP1, SLC44A2, SPN, STOX2, TTC22
Column: nihms-1516805.nxml--Illumina_annotation

Paper: PMC6438205
